Gene lists read by software from the paper's tables and supplementary files (Rummagene). Names were converted to human gene symbols, whatever the organism studied; row order is not kept.

Genes (13): AURKB, BUB1, BUB1B, CCNB2, CDC20, CDC6, CENPF, KIF18B, KIF2C, NCAPG, SPC25, UBE2C, ZWINT
Column: 12943_2022_1533_MOESM1_ESM.docx-2-Genes
Caption: Between **1**  Additional file 1

Paper: PMC8855584
